Paper: PMC10085626
Gene lists read by software from the paper's tables and supplementary files (Rummagene). Names were converted to human gene symbols, whatever the organism studied; row order is not kept.

Column: v1.xml-Table_5-Associated_Gene
Genes (7): ABCC4, CCND1, GGH, MTHFD1, PACSIN2, SLC19A1, SLCO1B1
